Paper: PMC12345285
Source: Rummagene, which extracts columns of genes from supplementary tables. Genes are given as human symbols even where the study used another organism, and not in the table's order.

Column: main.nxml-Table_2-LPL
Genes (5): APOE, IRF6, LPA, PCSK7, SLC7A7
